Paper: PMC4420097
Gene lists read by software from the paper's tables and supplementary files (Rummagene). Names were converted to human gene symbols, whatever the organism studied; row order is not kept.

Column: e-71-0m112.pdf-3-C2
Genes (5): C3 C4A C5 C6 C7
